Paper: PMC5944574
Source: Rummagene, which extracts columns of genes from supplementary tables. Genes are given as human symbols even where the study used another organism, and not in the table's order.

Column: HEP4-2-607.nxml--Gene_Symbol
Caption: increased the expression of 60% of genes associated with less risk of recurrence (Table **1**)  Effects of Exercise Alone or in Combination With Sorafenib, and Effects of Metformin on the Expression of 40 Genes Defining a Tissue Signature for the Risk of HCCFSHBSH3GL2RBM34NCAPHEGFTRIOCOL6A3ABLIM1ITGA9NTSSERPINB2MMP7PRKG2EDG4NOS2AEPHA4SP100FMO1GPX2ATP4B% of down‐regulated genesIGF1ARSC5DLPLGTXN2SCG5CYB5ARPS6KA5PKLRTMEM97PPP1R1APSMB3PTPN2ADRA2BACSM3PFKFB1IMPA1RLFTTRALDH9A1% of up‐regulated genes
Genes (40): EPHA4, SH3GL2, IGF1, FSHB, ADRA2B, LPAR2, NOS2, RBM34, RPS6KA5, PTPN2, PSMB3, ACSM3, ITGA9, PLG, NCAPH, RLF, NTS, TXN2, SP100, EGF, ABLIM1, SCG5, TMEM97, SC5D, PPP1R1A, PFKFB1, IMPA1, GPX2, PKLR, PRKG2, SERPINB2, ALDH9A1, CYB5A, FMO1, TRIO, AR, MMP7, COL6A3, TTR, ATP4B
